Gene lists read by software from the paper's tables and supplementary files (Rummagene). Names were converted to human gene symbols, whatever the organism studied; row order is not kept.

Genes (89): TIGIT, FHIT, NRROS, LHX9, KCNA3, GET4, C1QL4, METAP1D, KLHL40, STX1A, HOXD3, TAOK3, TESC, CDK6, UBE4A, DRD4, PVRIG, CYP2S1, AMH, HAND2, GAS7, ESRRG, PTPRJ, NRP1, COL4A1, NFIL3, DUSP8, ARID3C, IGSF21, RASA3, SOAT2, SERPINE3, LHX6, TBXAS1, CMIP, ROBO3, SELPLG, COTL1, TNN, IGF2, ARHGAP30, RUNX3, CLMP, SPEG, MAD1L1, PIM3, TBXT, RPH3AL, ZIC4, PAX6, SPOCK2, UBXN10, ANKRD44, MYOT, ICAM3, C1orf87, FBXL8, ITGA11, STBD1, GATA6, NFATC1, SDHA, RPS6KA1, TIAL1, ALX4, ALX3, IGDCC4, CYTH4, ZNF814, NCKAP5, KIAA1191, NEK6, HOXB5, SLC38A7, WAS, SLC38A5, GGT1, CD5, RUNX1, PAX9, INS-IGF2, AVPR2, COPS9, MAP3K1, WWOX, COL4A2, HSF2BP, HSF4, TNFRSF6B
Column: 41467_2018_3891_MOESM8_ESM.xls-DataS5-Supplementary_Data_5_Significant_hypermethylated_genes_q_0_2
Caption: cluster, using a Wilcoxon rank-sum test (q of false discovery rate <0.2) (Supplementary Data **5**)  Supplementary Data 5

Genes (165): PCDHGA9, NFKBID, BAIAP2, PCDHGB5, RBM38, PCDHGA10, SPATC1, AMH, NKAIN4, TUBG2, PCDHGA2, STK38L, GP6, ARHGAP30, B3GALT4, RNF19A, SLC25A40, KCNJ5, PCDHGB3, HMSD, PITX2, PAX6, NHSL3, IGDCC4, HSF4, GATD3, RAPGEFL1, CPT1B, CYP2S1, ITGA11, PTPRJ, MAD1L1, ATP8A2, PIM3, POLA2, TMEM278, C1orf87, SKI, KCNA3, ALX3, MAB21L3, MUC1, DRD4, NEK6, SDHA, DOK3, ATXN7, MROH6, INS-IGF2, RNF207, PRDM2, PRRT1, ROBO3, ABCG4, DBF4, ZIC4, MEIS2, ARHGAP8, TRIM69, TNFRSF6B, TMEM216, AMN, CYTH4, ZNF814, SLC75A1, PIP4K2A, ZBTB45, STBD1, PCDHGB2, TRIM26, SOX13, ZSWIM2, H2BC5, PCDHGA1, TAOK3, CDK6, TNFSF13, HOXD12, COL4A1, ALX4, SERPINE3, UQCC2, HSF2BP, PCDHGA7, RGMA, SELPLG, METAP1D, NRP1, RGL2, HOXD13, FKBP1B, ETFA, COPS9, LHX9, FKBPL, C15orf40, GET4, PCDHGB1, TNNC2, EBF2, ISLR2, TINAGL1, BNC1, GATA6, COL4A2, NBEA, UBE4A, ZDHHC1, PCDHGA4, PCDHGB4, HOXA6, PRKCZ, PCDHGA11, SOAT2, KIAA1191, CLMP, STK35, PCDHGA12, DUSP8, RASA3, RUNX3, PCDHGB6, GAS7, PCDHGA8, MEX3A, HOXD3, PCDHGA5, IGF2, FBXL8, TXN2, SPOCK2, ITPRIPL2, GLI3, HHLA2, CD8A, LHX6, PLXND1, ARL14EP, PCDHGA3, WDR90, NFATC1, PCDHGB7, ANKRD44, APC2, TBXT, MGAT5B, ATF6B, LGR6, FHIT, NCKAP5, CD5, TNFSF12-TNFSF13, PCDHGA6, SDE2, HSPA12B, PRR5-ARHGAP8, ANKRD30BL, NR2F1, FOSL1, PRDM8, GPR176, TPPP3, PARD6B, SPEG, DCK
Column: 41467_2018_3891_MOESM8_ESM.xls-DataS5-Unnamed_1
Caption: cluster, using a Wilcoxon rank-sum test (q of false discovery rate <0.2) (Supplementary Data **5**)  Supplementary Data 5

Genes (145): PCDHGB5, GFI1, CPT1B, ZBTB45, TRIM26, KIF1A, TAOK3, COPS9, PCDHGA11, GGT1, LGR6, PLXND1, DCK, GPR25, PIP4K2A, HSPB7, NHSL3, KIAA1191, SASH1, APOLD1, RNF19A, SPATC1, FOSL1, MUC1, GDNF, GATA6, MEIS2, ADAMTS13, CREB5, HOXD12, UQCC2, SKI, GRHL1, PRDM8, PCDHGB6, ZFPM1, NFKBID, MB21D2, ADAMTS8, CDK6, COL11A2, EBF2, TPPP3, TNFSF12-TNFSF13, KLHDC8B, WDR90, PCDHGB2, PRRT1, PCDHGB1, HOXD13, TM6SF2, TNFSF13, GAS7, SPEG, PCDHGA12, PCDHGB4, PCDHGA9, ACADL, MAN2B1, MAB21L3, BNC1, PCDHGA10, ZNF251, PCDHGB7, MROH6, METRN, B3GALT4, RGMA, RGL2, PCDHGA1, HSF4, PCDHGA7, GPR176, PCDHGA8, NRP2, GATD3, STK35, RAPGEFL1, POLA2, SLC9A8, C1orf87, DBF4, ZIC4, SLC75A1, ARL14EP, GPSM1, ZDHHC1, PCDHGA6, ADRM1, RASA3, HMSD, KRT19, KCNA3, AMH, RNF44, ZSWIM2, SNTG2, TNNC2, FKBP1B, ABCG4, CLIP2, PCDHGA2, GCC1, AMN, HOXA6, LMTK3, SLC25A40, HSPA12B, MAD1L1, RGS14, ARL4C, TNFRSF6B, MEX3A, NBEA, ZNF213, ATXN7, PRKCZ, KDM2B, PCDHGA5, FBXL8, BIN1, TPST2, TPM3, DUT, RNF207, TXN2, PCDHGA4, PCDHGB3, SDE2, TMEM216, BAIAP2, CD8A, GMPPA, SLC38A10, SELPLG, PITX2, CLMP, DRD4, DCLK1, PARD6B, SOAT2, TIMP2, GLI3, PCDHGA3, MGAT5B
Column: 41467_2018_3891_MOESM8_ESM.xls-DataS5-Unnamed_2
Caption: cluster, using a Wilcoxon rank-sum test (q of false discovery rate <0.2) (Supplementary Data **5**)  Supplementary Data 5

Genes (50): LAMA4, PIK3R3, ZNF563, UNC80, ADGRV1, TTN, NTRK1, TRDN, DCC, TP53, PKHD1L1, NF1, TENM4, PLG, SLC17A2, GRIN2B, LY9, SAMSN1, MUC4, GRM3, MUC16, MAP2, CHRNB3, SPTA1, MUC17, CEMIP, GCNT2, OPALIN, AEN, PCLO, PRAMEF1, MPP1, UNC13C, ABCA13, TAAR2, OR4X1, LAMA5, TAS2R9, MYL1, NACA, HYDIN, RYR2, SACK1E, VWF, OVGP1, TMPRSS11F, IGFL3, INSYN1, RYR1, ATRX
Column: 41467_2018_3891_MOESM4_ESM.xls-DataS1a-Supplementary_Data_1a_List_of_recurrently_mutated_genes_identified_by_WES_Top_50_sorted_by_q-value_Geometrix_Meean_and_p-value_AMM
Caption: genes with p < 0.05 and top 50 genes are listed in Supplementary Data **1a**  Supplementary Data 1

Genes (50): TENM4, MPP1, ZNF563, MYL1, OVGP1, JAK1, SYK, GRIN2B, CCND1, HYDIN, CEMIP, MAP2, CDKN2A, CDKN2B, ATRX, PLG, DCC, TMPRSS11F, TAAR2, PIK3R3, SLC17A2, KNG1, SYT10, NTRK1, TBC1D19, KRAS, WNT11, CDK6, TAS2R9, TIGD2, INSYN1, NKX2-1, MARVELD3, SAMSN1, LAMA4, TP53, OR4X1, SACK1E, MDM2, NACA, NF1, CHRNB3, LY9, GNAS, FOXA1, IGFL3, OPALIN, AEN, GCNT2, RB1
Column: 41467_2018_3891_MOESM4_ESM.xls-DataS1b-Supplementary_Data_1b_List_of_recurrently_altered_genes_identified_by_WES_Top_50_sorted_by_q-value_Geometrix_Meean_and_p-value_AMM
Caption: genes with p < 0.05 and top 50 genes are listed in Supplementary Data **1a**  Supplementary Data 1

Genes (1105): SNX1, DST, KCNK2, THBS2, SAV1, HEXB, COL4A3, ZSWIM6, RPL36, MIA2, KDM3B, TSPAN9, PRPF8, RTN4, SSU72, HLA-E, UBE2K, DNAJC16, ATRX, NPTXR, RAD17, TYMP, IFI44, PIK3R3, PDGFRB, FTH1, PRIM1, RPL22, DNAJC3, ZFYVE19, ESF1, C1QBP, YWHAE, MAP2K5, ELK1, PCBP2, ZEB2, ERP44, COMMD2, SLTM, NFATC3, BOC, RPS7, C6orf62, TOMM70, TLE3, CCDC91, SELENON, MRPL37, RBM5, AAAS, PRKAR1A, TRMU, SH3GLB1, CD58, TSPAN15, GLRX2, SLC38A10, PEX13, TPP1, QKI, COL24A1, CYB5D1, TBC1D8, DDX27, LYPLA1, CALM1, DPP9, SRSF11, RPL37, CPQ, SAP130, CASP8, RPP14, NAMPT, ANKRD52, VPS13B, CEP85L, FHIP2A, NDUFB2, NEK9, CFAP300, GSN, RPL10, RPL7A, SMN1, KHNYN, TRIM54, ARHGAP18, ARMH3, TEX10, CCNT2, BRD8, LAMA4, DKK1, THADA, NOTCH2, ABCA10, GNL3, TAGLN2, CD74, CLIC1, PCOLCE, BACH1, FSAF1, TCTN2, DCAF11, SLC35H1, SLC39A14, YTHDF1, IDE, TMEM233, DDX39B, STIMATE-MUSTN1, TRABD2B, TMEM120A, ZDHHC17, GXYLT1, IL17RA, RBM14-RBM4, ACTC1, EPS15, QSOX2, DOT1L, BBS7, EFEMP2, CACNB2, VARS1, ST6GALNAC4, LACTB2, HLA-DQA1, RPTOR, LGMN, GTPBP1, DICER1, PRMT2, HOOK3, PILRA, GMFB, TMLHE, LTAP1, STT3B, RPS10-NUDT3, MED26, PABPC1, ABL2, FBXO25, ACTB, HACD1, COLEC12, SLC12A6, POT1, PLD3, SH3BP5L, ANKRD44, DENR, POLH, RPL38, RPLP2, MYL6, COL14A1, RPE, ADGRL4, SORL1, RNF169, PSMA4, GRB2, SPP1, ATG5, NCK1, U2AF2, HLA-DPB1, GRK5, CERCAM, ATP6V0B, ZDHHC8, CMTR1, RILP, BIRC3, S100A6, BRCA2, MAP7D1, TMEM50A, RYBP, EHBP1L1, NECAP2, PPIA, TGFB1I1, PTPRM, GLS, EFCAB13, SERPINH1, ABHD16A, GPX4, FBXL8, DCLK2, PLA2G15, PRG4, IBTK, COL18A1, IFT172, MTPAP, PASK, SUPT5H, FBXL7, ANXA5, CFH, COL1A2, ANGPT2, CTSC, ASMTL, PTGES3L-AARSD1, CUL5, DMWD, SETD3, HNRNPH1, TBCK, MAPKBP1, STIMATE, MED13L, ALB, ITGB2, RPS5, TRAPPC8, VCAM1, XPO6, CPED1, STRN3, SCMH1, KDM5B, BIRC6, LMO7, ALPK3, NT5DC2, EVI5, ZNF558, HNRNPL, TECPR1, IDH3G, ACAP2, RPS12, NOP10, SANBR, IFT57, BRCA1, BCL2L2-PABPN1, IKBKB, RPS16, SF3B2, CNRIP1, PPID, FLNB, SYNGAP1, SMG6, LSM6, OXA1L, ITM2B, MAP1S, ASXL1, TNFRSF1A, TEX2, ATP6V1A, OTULINL, HNRNPA3, SERP2, SLC30A9, FBN1, ASAP3, RPS20, PTPN1, CLIP2, RBFA, MAP4K5, CNOT1, UGDH, RGS17, POLR1H, PNPT1, MAMDC2, NDUFS6, RPL12, TFPI, ZNF605, JAM2, PXDN, MRM2, PFN2, TOP6BL, CCDC80, ITGB1, PPM1G, UPF3A, CHORDC1, HBS1L, RFC3, CAPG, ATP5MK, MYG1, IMMP2L, KAT6B, CHCHD10, PTPRJ, ATF6B, YEATS4, BPNT2, TAB3, C1orf87, MTAP, SF1, RPL5, CTDSPL2, DOCK11, MT2A, BRD2, HSPA12A, CHST11, YBX1, MYOF, PTGFRN, TRIM37, KANSL1L, BBOF1, PBX3, SNRPB2, GALNT2, LAPTM5, ALDH16A1, MARCKS, ZCCHC7, TMSB10, GALK2, JUP, TMEM167A, COPE, WDR6, MRPL15, ELK3, AKR1B10, CALM2, GALK1, IFI44L, PPA1, THY1, POFUT1, STARD7, ZNRD2, HSPH1, SDF4, TBC1D1, FASN, HIF1AN, SVEP1, SNX6, KIAA1328, BIRC2, TNC, EIF4G1, ADCY3, SPAG9, HDAC8, CBR4, PHIP, ANKRD30B, RPL13A, LAMA2, RAB3GAP1, SNAPIN, IQGAP1, UTY, EIF4G3, EMC4, RPL29, SEC16A, CNOT12, PIEZO2, PCDH17, MZF1, RPL18A, CRIM1, KTN1, EPG5, TMC6, ELAC2, SRRD, MAP3K7, MED15, GLRX3, HSP90AA1, ELL2, SOD2, DLG5, EIF4G2, DNAH6, COL5A2, FAM168B, APLP2, NELFE, SLC35A2, ZNF827, SERPINA1, TWSG1, SLC39A6, SEL1L, CREB3L2, CORO1C, OSTF1, HIF1A, ZNF521, AFG2B, SNX33, PGLS, SUMF2, SMN2, UBE3A, UCHL3, TMBIM6, CTNND1, NRDC, CACTIN, ATPAF1, RPS11, RPL30, MGAT4A, RPS6, PCDHGA12, RBM14, RBFOX2, YAP1, LAMB1, ACLY, CPE, VPS13C, RPLP1, CALU, SLIT2, DCN, ETS2, MLLT1, TTC21B, PARP6, MTCH2, ELN, SUB1, ZPR1, IMMT, FN1, RPL8, OGT, FANCE, NID1, ROBO1, CROCC, PSMC6, C1RL, NSD2, SPARC, RRP36, SCML1, TARP, LMAN2, LILRB5, COQ4, RPS4Y1, RNF103, PTPRG, TUBGCP5, HNRNPUL1, MAGED1, KDM4A, EMCN, CUX1, SPTAN1, OS9, SBF2, UBA1, LFNG, AP3S1, CCDC124, H2AZ2, FMC1-LUC7L2, CD63, STX16, YWHAQ, PRMT9, EIF2S3, AGAP3, EMP3, POLR1A, DDX46, TNFAIP2, AP4E1, RORA, PRICKLE2, RABGGTB, TGIF2-RAB5IF, GBE1, RHNO1, PWWP2A, MAP2K7, DNAJB4, FLII, GNAS, VWA1, FAM114A1, RPS19, HEATR1, NCOA1, VPS35L, HLA-DRB5, FBXL13, GLT1D1, MGST1, DNM1L, PRKDC, ALG14, RPS4X, FXYD5, TGIF2, ECSIT, FDPS, CTSK, COG7, DHDDS, PSIP1, SLC27A3, FOXK2, RAB5C, NCOR1, WDR26, PKM, ABL1, C1R, ABCB9, ARL3, PFDN5, TOP2B, B4GALT1, CSK, HSPA8, MRC2, SNX9, LAMA3, LTBP3, ZMAT1, ABLIM3, NCF2, RAD51B, CSNK1E, AKAP13, PCDHGA6, SF3B1, DYM, CCDC69, POGLUT2, SPTBN1, FAM3C, MBNL1, TAF10, GOLPH3L, ZSWIM8, NCLN, NDC1, STK3, MAPT, COX6A1, TVP23C-CDRT4, MAN2C1, SMG7, ZNF528, YWHAZ, NCOA4, PLEC, COL4A2, MPRIP, GADD45GIP1, CISD2, CRLS1, RPL27, EIF4EBP1, POU5F1, SMAD4, RC3H1, ANXA1, RAB5A, ENDOG, RNH1, CEP170, POLDIP2, RPL19, SEMA3G, ANKRD13C, PPARD, LIFR, RPS15A, VCAN, TMC4, TMEM43, PDE8A, AP3B1, IFT74, ANKH, CPEB1, APMAP, UTP14A, PPP1R14B, LSP1, VAT1, PACS1, ARID2, LRP1, VEGFC, DIS3L, HIKESHI, GLMP, LNPEP, SETD5, ADAMTSL1, CDC50A, MXRA8, RPS27A, FST, NOP56, DHX9, MLPH, PCDHGB5, ALG6, ARAF, ABCA6, PPTC7, HOMER3, EBP, METTL15, CDK17, TUFT1, S100A4, RPL7, NONO, BRF1, PLXNA3, PCDHGB2, ENO1, MAPRE1, BMP1, RPP30, RAD52, LRRC59, DIS3, CYBRD1, ELF1, PUM1, TLCD3A, LARP1, IGFBP6, STXBP1, GUK1, VIM, PRKCH, KCTD13, SLC6A8, HSP90B1, ENO2, SARS2, ATAT1, RPS2, ALKBH7, GNA12, CTNNBL1, MORC4, SDK1, PLP2, SENP6, GAS7, EIF4A2, ESYT2, TINAGL1, UBXN1, ANXA4, MYDGF, BLTP2, COPG1, RAB5IF, METTL14, UTP15, ASAP2, ATP5MF, TRAM1, MTMR14, RABAC1, EEF1A1, TIMP1, ARID3C, NNMT, PRDX5, MRPS17, CERS5, FANCM, SEC24A, C3, COL6A1, CPNE3, ATP5MF-PTCD1, HDGFL2, WDR1, COL3A1, EPS15L1, CNPY3, HIBADH, CACNG4, UTP4, HLTF, TBC1D22A, CIC, LIN54, MIER1, ING3, CLU, SYNJ2BP-COX16, RACK1, OXCT1, TPM4, DDOST, TAPT1, NOVA1, FAM91A1, MIGA1, NAP1L4, VPS54, MYH9, ECE1, SEC31A, ATP5ME, FTL, ITGBL1, AGRN, TCP1, PANX1, BAZ1B, BTN3A3, RPL27A, EEF1G, NEDD4, HELZ2, RSRC1, LUM, MFSD11, ITSN1, MRPS18A, PITPNM1, TXNDC11, OSBPL8, DCUN1D2, FADS1, ASPSCR1, BBS9, EFEMP1, DHX38, MEST, RPS10, DKC1, CARF, NAP1L1, NUP160, COP1, COMMD7, KIAA0753, OGG1, FH, NAA20, HLA-DPA1, STMN1, ARID4A, COL16A1, TBC1D17, LRR1, ILK, FARS2, TINF2, TTC3, SLC12A4, HADHB, ADA, ABCD3, TIMM50, ACTG1, ALKBH6, TCF4, BIRC5, C1S, HLA-A, HACL2, KIF1C, PPP5C, LSM3, ATP13A3, WDR41, HSP90AB1, RING1, SMAD2, HM13, ZFAND5, PABPN1, CNN2, ATP5F1A, TAX1BP1, CDC37, POSTN, ATP6V0C, UBE2Q2, TMED2, DARS1, SMPDL3A, MALT1, HMGXB4, TTC7B, F8, IGF2R, TTC7A, RNF167, MTMR2, BCKDK, MAP7D3, RPL11, MOXD1, CD44, SLAIN2, RPS17, WDR45B, RBM33, DCTN1, KDELR1, ATP6V1G2, TXNDC16, DIPK1A, SEC24B, HNRNPLL, IFNAR1, MCM9, TSPAN5, COL6A3, DNAAF3, RARRES1, PGPEP1L, TCEANC2, NME1-NME2, KDM4C, NECAP1, HECTD4, CHD1L, TUBGCP4, MYO9B, TSG101, CREB1, ITFG1, PODN, MKNK1, ANAPC5, G6PD, PIK3CA, ATP5MC1, SCO1, RASA3, TJP1, FNDC3B, CTSL, STOM, ATG7, OAS3, VAPB, PDZD4, XRN2, PCM1, MFGE8, ABCA8, PSAP, AGFG1, CD2AP, STT3A, CCNL2, IRF9, CKAP5, ESM1, FNDC1, STC1, HNRNPM, SMARCA4, RPA2, ASPH, MCM4, SYTL2, SSR2, BAIAP2, CACHD1, ATM, ARL16, PGK1, RHEB, COL6A2, CAST, TNIP2, SHOC2, MAP3K5, FLNA, IFITM3, TRIM38, RBM26, SSBP2, PDIA3, EBF3, DDAH1, RPL26, VMP1, RPL41, MSH2, CTBP1, CTCF, GPC1, EZR, PALM2AKAP2, AKAP9, LARS2, PIBF1, NDUFV3, PPIP5K2, PTGFR, HDAC7, SNRPD1, PDHB, RPL9, SLC25A43, ARSI, AUTS2, EFTUD2, COMT, DRAP1, HECTD1, DEGS1, MAP1LC3B, EXOSC3, PDE3A, REX1BD, YBX3, SKP2, LAIR1, ADCY8, HUWE1, RPS13, SOBP, RPL4, TPI1, SSB, MAN1A1, PTMA, ALDOA, FBLN2, USP33, RPL23, MACF1, CDK16, RBL1, CHMP2B, COL5A1, DPYD, ZNF823, FCER1G, LIPC, UCHL5, IREB2, SP110, HNRNPA1, SH3BGRL3, GPI, TDP2, TRIO, LGALS1, COL1A1, FAM234B, PCDH18, NFAT5, PLOD3, ETFA, CENPE, ALDH3A2, CCDC50, RSL24D1, TNFSF13, IRAK1, LTBP1, DDR2, ERF, RPL13, TNRC18, GRINA, PAN3, MANBA, ATP5MC3, C19orf25, MESD, ICAM1, STX18, TMEM91, TGFBR3, CIRSR, EFCAB7, NCOR2, HSPA9, PCDHGB7, IPO4, GAPDH, EIF3A, SERBP1, CUL3, ATF7IP2, EVC, WNK1, CABIN1, CSDE1, MYL12B, RPL3, FUNDC1, SUMF1, EIF1AX, ZNF655, FGF5, GRK2, FMNL3, GLCE, MINK1, CKLF-CMTM1, BSG, BLOC1S2, RPN2, CLCN7, EEF2, LTBP2, ZNF641, MMP2, WWC2, SH3BP5, CDC16, RIF1, SLC37A3, CDC25B, HLA-B, LEPROT, HSD17B4, PLA2G2A, CAMK2N2, CCAR1, SMC3, SPATS2L, TOE1, MAP2K2, TUBB6, ZNF93, RFX3, RICTOR, RNASEK, KIN, PPP1CA, GLI3, HLA-DRA, MYH1, CLMP, NME1, NCKAP1L, HSPB1, PXK, GAA, VPS50, ATG2B, PTPRK, LAMTOR5, B2M, OMA1, USP34, CDKL3, PPP1R12C, CTHRC1, DDX20, NRP1, RC3H2, RPS24, HMGN2, ACSF2, EXOC5, AMPD2, RPLP0, METAP2, HACE1, U2SURP, TXNL4A, MTO1, CLYBL, IGFBP7, USP4, RHOC, FGB, TRAF3, NUCB1, CFAP263, RAB11A, CRK, TMEM123, LAMC1, BBS2
Column: 41467_2018_3891_MOESM6_ESM.xlsx-DataS3-Unnamed_3
Caption: In total, 29 MFS samples were subjected to RNA sequencing, resulting in identification of 165**3**  Supplementary Data 3

Genes (1163): DDX5, FAM120A, STXBP3, SPAG9, WWTR1, SF3B1, SMARCD1, PSMC1, IL33, C4orf46, RBM19, MTFR1L, NRSN1, HMGXB3, IL18R1, COL6A2, MYDGF, EEF1A1, TMEM59, XRCC6, STON2, RPL30, JMJD1C, UGT3A2, CSMD1, CTNNA1, CCNDBP1, BARD1, LRCH3, CWF19L1, ARL6IP4, SFXN2, AFG1L, TFAM, MAN2B1, TNFAIP8, COP1, ENAH, VPS29, ACSL4, RPL36A-HNRNPH2, MAP1B, SLC2A4, RPL26, PPARD, MYBPC1, IDH3G, NFE2L3, TMEM50B, PGCKA1, COL12A1, FTL, RPS4X, BAZ1A, TTLL5, USP25, PCF11, SUPT3H, CLTA, ZNF561, POLG2, ARFGAP1, UBL3, ENO1, PSAP, TAOK3, PHIP, CEP104, PPP3CC, F2RL1, BRD4, SDHAF3, SON, MDFIC, MARK3, PICALM, ARL14EP, IAH1, HPD, CPEB2, CDC73, IGFBP4, GLUD1, UBE2G1, PCDHGA12, ERI3, CAPZB, USP38, SRSF1, COL14A1, LIMD1, VAT1, NCDN, INO80C, ZZZ3, SPTAN1, CEP170, URI1, CHRNA5, BIRC2, SNF8, IDO1, CYB5R3, ODC1, MTRF1L, WBP11, REEP5, MAPRE2, NDUFAF2, TYROBP, PDIA3, BAG1, MBD2, ANAPC5, GALNT12, SBF2, ITGB1, RNF6, KCNT1, TIMP3, CHD3, ATXN2, CNTLN, PSMD8, NASP, NCAPD2, SIN3B, VOPP1, NELFB, SFSWAP, CD99, RHOQ, WNT16, OSBPL10, KBTBD2, HCFC2, COMT, TSC22D1, GPX1, RAE1, PPP2CA, ZNF385D, ACOX1, DDX39B, RBM3, LRP1, PCDHGA6, KLRD1, MAP2K2, COXFA4L3, MEOX2, CNOT7, CLIP2, CD68, LAIR2, LILRB3, MICALL2, HSP90AA1, GLT8D1, PRPF6, SYT7, WDR1, DCN, GPANK1, SERPINE1, PCDHGA5, BMF, HLA-A, PCDHGC3, MICOS10, DSCAM, LTV1, MAT2B, RPS19, ETFA, PAN2, PECAM1, PCDHGB1, THBS4, XPO6, TXNIP, ADK, CCNYL1, PSMD6, PTMA, SH3PXD2A, TMSB4X, BRAF, HSD17B6, THOP1, TWF1, CORO1B, TRIP10, PPP2R1A, RPS15, DHX29, PCOLCE, TXNL4A, CORO7, HEG1, NIBAN3, ACIN1, KHSRP, C1QB, RPS25, EVC, TADA3, S100A6, SRD5A3, MS4A6A, MAP4K5, LARP1B, ARL6IP1, HIGD1A, CLIC1, TNFSF10, NCOA7, TCEA1, LYZ, ACADM, MRPL20, ENTPD1, MRPL35, RRP15, SLC39A1, LAMA2, TAGLN2, AKNA, RAC1, C5orf34, RAB28, GNMT, U2AF2, GAPDH, ADAM9, ANKH, NCOR2, PFKP, DHX9, NEK5, NEDD8-MDP1, PSMB2, SP100, STRIP2, SH3BGRL3, PCDHGA1, SPTBN1, GNPTAB, RPLP1, HSCB, SURF6, CAST, PPP5C, ZNF431, DTNB, DESI2, PCDHGC4, WDR19, USP33, TMSB10, CANX, ATP5F1B, CRABP2, TXN, BPNT1, CALU, CMPK1, COL20A1, MRPS6, CCND1, PCDHGB4, SCAI, COMMD9, KANSL2, ACTR5, GNLY, S100A13, MAGED1, PDCD2L, OSTF1, NFATC3, TLE5, COPS2, PNPO, COL6A1, DLG2, EIF3L, SIRPA, EMP3, CPZ, NUCKS1, SQSTM1, UBE2Z, MLLT3, PTK6, RPL6, SMU1, ZKSCAN7, PCDHGA7, CACYBP, KIAA1671, ILRUN, RSRC2, SAT1, STMN1, EEF1D, XBP1, KLF6, METTL9, NCKAP5L, ZNF551, RPL7A, LIN52, PLEKHB2, PLEC, ATPSCKMT, GPX4, SAYSD1, FTH1, ANLN, HLA-B, PTPN2, NUMB, SERPINH1, CNOT8, SKAP2, ZNF76, ANXA2, TPT1, CTDNEP1, RPN2, SURF2, LAPTM4A, PDZD8, CAVIN1, SNIP1, LPIN1, ANTXR1, MAP2K3, TMEM165, BDP1, ADD1, DHCR24, FLAD1, FTO, UBE2D3, PHB2, CAPZA1, CSDE1, PLAU, CALCOCO2, OAZ1, RAB34, CFL1, CD109, SRSF11, GPNMB, RPAP2, USP9X, HELLS, PLCL1, RBM14-RBM4, SMG7, PCDHGA8, CAPRIN1, PREPL, AGAP3, LBH, FBXL20, ZNF394, ZFX, FGF7, BMP8A, TGIF1, COX6B1, SEC22B, PDE4C, CCT4, MRPL27, USF1, CFAP141, SMAD3, RBM48, PEX7, ANXA5, S100A4, DNAJA1, NEK7, FBXO3, SLC22A10, NUDT16L1, ACAT1, SH3BGRL, MFN2, MFSD11, GMPR, AFTPH, CNIH1, DNAL4, TMEM35B, NES, ARHGAP18, INPP5B, PPCS, COA5, EPHA7, LRRC28, PLA2G15, PID1, IVNS1ABP, BRD1, ME2, QRSL1, TNC, TIPRL, SP140L, CHMP4B, HIBADH, ATE1, ADPRHL1, TDG, PGM1, POSTN, TMEM258, TNFSF13, USP4, CD44, ALDH8A1, CAV1, UBQLN4, SLC30A7, FHL1, RPS3A, FN1, CD4, CIMAP1C, UQCRB, CALD1, TMEM106C, SRPRA, SPARC, GSK3A, AUP1, ABCA9, FBXL5, RPGRIP1L, WNK1, RHBDL3, NECTIN2, ACTN1, FKBP5, HFE, YAP1, ARGLU1, TBCA, L2HGDH, STEAP2, TBC1D25, YWHAH, APMAP, GSN, CCDC88B, APOBEC3F, RPL28, KAT2A, YPEL5, HYCC1, MYO18A, GCC1, VRK1, U2AF1, FCGR3A, GHR, UHRF1, FAM168B, PIGP, RPS16, HMGA2, P4HB, PDCD10, UACA, ABCA6, TNFAIP8L2-SCNM1, PALM2AKAP2, PHF10, TARS1, LILRB1, BTG1, AKAP8L, ATP5MG, ZFAND3, DPF2, NPEPPS, QTMAN, INSR, RPL13A, RETREG1, DAB2, RPL15, UBL5, CCT3, LAMA3, ITM2B, FBXO22, EP300, RARS1, STAM, ESF1, CNTROB, AIMP2, NUS1, CTSB, SS18L1, RPL21, TMT1A, PARK7, ATG7, AGRN, PCDHGB5, YY1AP1, ANKRD28, RPAP3, ERH, SERPINE2, ITGAX, MGMT, ACTB, SBF1, BAK1, UST, P3H1, ITGAM, COL3A1, CYB561D1, ERGIC3, GARRE1, SRP54, TNFSF12-TNFSF13, FAM107B, TPM3, MAP4K4, FCGBP, ANPEP, SRP9, NBAS, TOMM40, TOP2A, VPREB3, HSPA5, FKBP15, YBX1, TRAM1, PPA2, MAD2L1BP, NDUFS8, ITGAE, PCDHGA9, PSMA7, ATP5MC2, ETFBKMT, CHFR, CD101, TKT, S100A11, PCDHGB2, RPS28, MB, ATP5F1A, COPB1, MAP3K13, PSMC2, SAE1, ALDH5A1, SLC39A7, FUCA2, TXLNA, COX15, STK3, ARHGAP17, PI4K2A, ZFP36L2, AAGAB, GDI1, ALG3, FBXW5, GPC1, ZC2HC1A, YWHAZ, CAMK2A, BTF3, ZNF263, APLP2, PTGES3, TUBA1C, CLEC7A, EIF4G2, IFTAP, SNU13, RPS17, DCC, RPL19, SH3GL1, ARID5A, COL24A1, RGMB, CYCS, PANK2, TNFAIP2, LNPK, LIN37, PCDHGA10, PCDHGB7, PLXND1, STOM, GBA1, YBX3, SAP18, ZDHHC7, STX16, SCNM1, PLTP, MIGA1, EMILIN2, TUBA1B, AGTPBP1, LDB1, ZNF805, ECE1, USP47, AUTS2, OLA1, GFI1B, PPP1R14B, TMEM59L, SDC2, ABHD12, RPS23, ATXN2L, RPS27, CCDC66, CCNB1, UTP4, PPP3R1, LTBP1, CRK, SERPINC1, DBT, NEK8, WDR35, CFAP299, ATP13A2, IFI16, RFX7, GALNT15, TIMP2, SHOX, NUCLEOLIN, DBR1, COL1A1, CDH13, SPATA6, CCDC62, BIRC6, RAB8A, ARPC4, GSE1, FSCN1, ADAMTSL4, LETM1, SCARF1, RIPPLY1, NDUFA11, VPS45, AIFM1, NQO1, HEATR3, SIGLEC1, RPL36A, STAU2, RBCK1, ERCC1, RPS29, JAG1, EPB41L5, SAMHD1, DNMT1, BCL10, ESAM, LSP1, FDX2, HERC4, AMPD3, MYH9, GTF2A2, CEP250, GATC, PLSCR3, IL6ST, EMX2, RGS22, CST3, PRKCA, GPR180, COQ2, S100A10, LSM12, AP4E1, LMAN2, UPF3A, COL5A1, SMC4, RPS8, IGF2, OGFRL1, THUMPD1, ITGB3, TLE3, ORAI2, COX7A2, TPM4, KPNA1, TMED10, MICU2, MYO1C, ALB, EAF1, PSME4, PCDHGA11, RND3, RAB7A, GAB3, HSP90AB1, FLII, SCARA5, IQSEC3, ADAMTSL1, MDM2, TRPM7, PRDX1, KCTD3, PPP1R18, SARNP, NARF, DDX50, SEC31A, ZNF221, GRN, ZBTB44, RPL11, PLPP1, TUBB4B, CLDND1, PDCL, MMP14, SLC8B1, COPE, PUM1, CMTM1, GPBP1, LRRC25, PSMB4, RPL9, XRCC4, COXFA4L2, OS9, THOC1, TUBB, ZW10, ENTREP3, CENPN, WARS1, ACTR2, GLB1, SCYL1, RTRAF, AP1S3, MCL1, USP22, AP2A2, UBE3C, CRCP, SETD5, OSER1, LPP, MXI1, USP3, B2M, SLA2, AHNAK, HDLBP, PPHLN1, APOOL, SLC4A2, F11, IPO5, HMGB1, EEF2, CD74, ZNF302, PRKAG2, PCDHGB6, TIMM17B, NT5E, U2SURP, INTS1, EPS8, BACC1, API5, ZNF783, ADAM10, SEC61A1, SIRT3, P3H2, FOXM1, CPNE9, SENP6, BCL3, PELP1, DRAM2, SYNCRIP, RPL13, ZNF273, FBXO10, LRBA, PRRX1, PRPF3, TOP6BL, SBNO2, OSBPL2, MAPKAP1, PITHD1, EIF3E, UBAC2, KPNB1, TVP23C, VPS50, VCAN, PARD3, LMNB1, PPAN-P2RY11, THBS1, VIM, ASPH, OAS1, MAPK1, ATP6V1G1, BMPER, SEC63, USP16, SLC25A3, TEX261, GNAS, NAP1L1, TRIM58, HSPA8, NDUFV2, FBXO45, CACNG1, RSF1, MPHOSPH8, NT5DC2, COL1A2, CAPN5, ZNF451, METTL8, CORO6, C1QC, YARS2, PHKG2, STK24, YWHAG, CALR, ACTR3, RPRD1B, HSPB6, PCDHGA3, QKI, CKAP4, RPL35, RHOC, VAPA, PPIA, NEDD8, ZFP36L1, ANKRD42, C1R, PSMB1, ZNF181, GPR176, FSTL1, SND1, SMG9, HSPA9, GOSR1, FAT1, OLFM3, FASTKD1, MCUR1, PKM, HOOK3, CDK6, KLF5, CDC5L, CD59, ATP5PO, REXO2, CTNND1, SOAT2, CYTH3, CAPZA2, MIGA2, ESYT2, EI24, UBE2J2, SSU72, FARSB, NSD1, AP3B1, MAGED2, TMEM41A, MMP2, PLXNB2, PDHX, PLIN4, PPAN, PNLIPRP3, NOTCH1, RARS2, IL20RB, FASTKD4, ARPC4-TTLL3, C1orf87, ZNF528, HNRNPA2B1, PSMA1, CEP19, DOCK2, HNRNPK, PAIP1, SLC27A1, NOP53, ATP8B2, ORC1, LARP1, KLF4, APOL4, PABPC1, NPC2, ARF5, RPL34, RSL1D1, TLN1, SMG1, MTR, MTPN, CHMP3, RABGGTB, KIN, FAM3C, CDK10, PCDHGC5, CCDC198, SKA2, PTRHD1, TSR2, PSME1, CLEC4A, OXLD1, PAIP2, SERP1, AOX1, TMBIM6, KCNN1, C1S, IGFBP5, LRRC27, KDM5C, BCKDHA, COX6A1, GGCT, CKB, RPLP0, RNF144A, INSIG1, TMC6, RASL12, SEC61G, SPCS3, PLD3, QRICH2, SMS, KIFC3, DEMA1, TSPAN3, MYG1, RPS24, RAB35, HNRNPL, THBS2, NOTCH4, HDGFL2, FCGR2A, LAMB1, EHD4, PIP4K2B, NIPSNAP2, RBM4, POLB, RABGAP1, GNL3L, PTMS, IQGAP3, PTCHD4, SERPINB9, FAF1, UAP1, PRRC2A, RCN1, PUS3, ZFR, F10, RFLNB, BBS10, METTL16, TOMM22, COL5A2, VASP, ANKRD11, YES1, CTSZ, ATXN3, PRKACB, VEGFA, FIBCD1, MXRA5, PTGFR, ERF, LDHA, DMPK, C3, RBM39, DCTN4, ZNF577, PRKAB1, COMMD10, EEF1G, F2R, MTMR3, BIN3, PIK3C2A, ST6GAL2, LTBP4, ZBTB8A, PCDHGA2, FUS, THY1, UBAP2, BTN3A1, ACTG1, COL6A3, PLAAT4, RABGAP1L, GNL1, GAK, TCEA3, LSM14A, DYNC1H1, PGK1, GNAI2, RPS20, PGM3, MED13, NARS1, CNN3, SLC9A7, RPUSD3, CABP4, PCDHGB3, NGDN, LCORL, BZW1, XPC, SLC35E1, PTOV1, NPM1, PRR13, CUL3, RPL7, TTC27, FLNA, AMDHD2, ARMH3, HS2ST1, ST6GALNAC6, RPL4, DNTTIP2, ASCC1, NIM1K, SYNJ2BP, APP, APTX, DYNLT3, SERPINB1, GIPC2, VPS37B, ECH1, ATP1B4, CHMP2B, WIZ, RPL12, SRP72, HLA-DRB5, IQGAP1, SOD2, BIN1, SRP14, PCED1A, NDUFS7, UBA1, MX1, PSME3, OXSM, GCNA, ASAP3, TRIB2, PCNT, DYNLRB1, CWC27, CDC37, ANKRD12, MRPL4, TMPO, CACNB4, SET, DCBLD2, HDAC7, RPL14, RPL10A, YWHAE, SPRY4, DBI, PRPS1, RPL8, APLP1, PAF1, STAT6, DCTN3, CFAP68, PSMD1, NCSTN, RAB18, FBXL4, CYP51A1, GTF3A, IFI30, TTYH2, HLA-E, TEX30, DEPDC5, TAF10, HNRNPA1, BNIP2, SLC25A24
Column: 41467_2018_3891_MOESM6_ESM.xlsx-DataS3-Unnamed_8
Caption: In total, 29 MFS samples were subjected to RNA sequencing, resulting in identification of 165**3**  Supplementary Data 3

Paper: PMC6050269
